Paper: PMC12510125
Source: Rummagene, which extracts columns of genes from supplementary tables. Genes are given as human symbols even where the study used another organism, and not in the table's order.

Column: APJCP-26-7-2413.nxml-Table_3-Peptide-HLA_Pair; APJCP-26-7-2413.nxml-Table_4-Peptide-HLA_Pair
Genes (27): KRT1, KRT10, KRT14, KRT15, KRT16, KRT17, KRT18, KRT19, KRT20, KRT23, KRT24, KRT25, KRT26, KRT27, KRT3, KRT31, KRT32, KRT34, KRT36, KRT37, KRT38, KRT39, KRT4, KRT40, KRT5, KRT7, KRT9
